Paper: PMC9828451
Gene lists read by software from the paper's tables and supplementary files (Rummagene). Names were converted to human gene symbols, whatever the organism studied; row order is not kept.

Column: DGD-64-455-s003.xlsx-Oa-Unnamed_37
Caption: scaled (z‐score) developmental expression levels of co‐expressed genes with the listed Fox genes (Table **S3**)  Table S3. Lists of genes that are co‐expressed with each of the Fox genes (on tab per gene) in Amphimedon queenslandica, with their associated read counts (VST‐normalized). The final tab named “overlap.co_expression.genelist” is the list of co‐expressed genes that overlap between two Fox genes  Click here for additional data file
Genes (60): ITPR1, SEMA3B, INTS4, RAP1B, DDX5, SLC35E1, ATXN7, CDH1, DCUN1D3, NLK, ADGRL2, WAS, OXSR1, GNAQ, HMGB1, MGME1, PRMT3, PPP4C, RLBP1, CELF1, SRPK3, ABLIM1, ALS2, KRIT1, STX6, SGPL1, OS9, DHDDS, DDB2, NOB1, MYC, SLC25A32, PDHA1, HMGCR, CSNK2B, RB1CC1, RAC1, PCSK7, SLC30A2, NNMT, NFIA, PPM1D, RFX4, RET, VTI1B, KMT2E, ABCF2, NAAA, STK10, MERTK, ABCG2, TBP, ARID4B, CHMP5, MPV17, USP47, KLHL20, PKN1, AGXT, CYCS

Column: DGD-64-455-s003.xlsx-Ob-Unnamed_37
Genes (142): AP5B1, SORD, LARP7, VKORC1, AGPS, PRKCI, NFKB1, ADAT2, HASPIN, ABCB7, FNTB, PRSS12, FGFR2, EIF2B5, TM9SF1, PEPD, UBE2A, STAT5B, CTDNEP1, RFK, UAP1, PRMT7, RAB20, ENPEP, STX16, MVP, WWP1, PCCA, ITGB1, WASF3, RAB8A, PTPRD, EPAS1, CYP4B1, BIRC6, EEF2, AP3D1, DNAJA1, ELOC, SNF8, HTRA2, TTF2, SNX27, PROM1, ITGA8, DCAF13, ABCB11, PRPF18, GRB2, NOP53, PNN, RHBDD1, PEX10, HERC1, MAPKAPK2, MPHOSPH6, GNAQ, IDO1, LMLN, NFXL1, XYLT2, ABCA3, FADD, NOP58, DNM1L, ITGA3, EXT1, CORO7, LLGL1, MAP3K4, WASHC1, SMAD1, ARMC3, MAP2K4, ARF1, EDC4, MIB1, RNF14, PPP6C, ATE1, SLC12A2, WDR5, SNX25, DIAPH3, FAHD1, ABCC4, STK3, ETNPPL, WAS, ELL, SMG6, CANT1, MTMR9, CDK14, PIK3R4, MGLL, DSTYK, ST13, CSK, MTOR, CUL2, GNA13, LSG1, PPP1R7, OTUD3, GGPS1, TRIM71, MYLIP, POLL, PAM, ABCA1, PPP1R16A, DMBT1, SLC15A1, ACTL6A, USP40, SLC29A4, POR, DHDDS, UNC13B, CAB39, GINS2, TST, MALT1, GPR157, ANKIB1, FRK, PIGL, SNAP23, METTL6, B3GAT3, APLF, PTEN, RAB14, FKBP15, CHSY1, MPDZ, FKBP8, LRRK1, PSTPIP1, LCP1, MGAT5

Column: DGD-64-455-s003.xlsx-N23-Unnamed_37
Genes (68): RAC1, KRIT1, SMPD1, SLC31A1, XYLT2, SLC29A4, PRMT3, AJUBA, ABLIM1, VTI1B, RET, KIF16B, ARF6, ADGRL2, CUL1, RRAS2, KMT2E, SEMA3B, MPV17, HMGB1, GNAQ, SHC1, WAS, FBXW7, CELF1, OXSR1, NFIA, TNNI3K, NNMT, NF1, TBP, XIAP, EP300, KLHL20, SGPL1, RAP1B, RFX4, CAPRIN1, CCDC6, XAB2, DDX5, USP47, DDB2, EGFR, RHOT1, HMGCR, ABCB1, IRAK1, GCDH, ALS2, CSNK2B, PTGES2, SCARB2, ITPR1, DHDDS, DDR2, OS9, PPM1D, AGXT, PKN1, RLBP1, SLC25A32, STX6, SYF2, MIOX, NFYB, DNAJC3, ABCG2

Column: DGD-64-455-s003.xlsx-P-Unnamed_37
Genes (85): PPP2R3A, CDK5R1, CYLD, SAP130, PATL1, SVIL, EPHA3, UQCC1, MUSK, CDC23, DHRS12, TTLL4, SIRT6, UBC, ADAM10, ABCA3, PRSS12, ARAP1, TIMM23, SBK1, CSK, SMG5, CEP85, CTSL, FBXO21, GLDC, TIMM44, NNMT, TNKS, RHOA, XPOT, KANSL1, SHQ1, YLPM1, ERCC5, SNRK, PTPRD, TAF4, FBXW7, PPP1R12A, EIF2S2, RASA3, SLC4A10, ADAM12, ADGRL3, PRMT3, ABCC1, TRIM71, CDC42, ATP2A1, SIK3, MPV17, EIF4EBP2, AFG2A, MDN1, GYG1, GCNT3, SCYL1, MARK1, PIGH, RET, SLC17A5, LMLN, DMBT1, RGL1, PTK2, MAN2B2, PTGES2, TSC2, CFL1, TOB1, BAIAP3, TAT, DNAJC4, RCE1, PAM16, QPCT, FUNDC1, PXDN, TRAF2, GAB1, RNF11, POLRMT, TOP1, SLC9A8

Column: DGD-64-455-s003.xlsx-D-Unnamed_37
Genes (118): RIOK3, SETD3, HSPA4, SMOX, AATF, SLC35C1, BLOC1S2, DDX51, FLNA, AARS1, FRA10AC1, MTNR1B, UTP20, POLR2H, MET, GPKOW, EPRS1, FGFR2, GYG1, STX18, AFDN, ORC6, IPMK, ARFGAP1, BICD1, SSR4, GBF1, RRBP1, ADGRG4, CD63, RIOK1, PXN, STX5, LTV1, DDR2, ARHGEF11, SLC39A12, HECTD4, PPP6R3, POR, SUGP1, PDCD11, PPM1D, SSR3, HECW2, CUL3, EIF3D, PTPRN, GNAO1, UBE2F, ADCY10, STIP1, ALKBH1, USP47, PTPRF, NAV2, LEMD3, HOOK3, BMS1, VCL, ACTR5, MAP2K6, ABCB1, FRG1, PRSS12, OPN1LW, ALKBH8, TRAF7, MERTK, PRKCSH, MORF4L1, KLC1, HSPA5, EIF4G1, MVP, TGFBR1, HM13, SIM2, ARL5B, ABCF1, TCF7L2, IVD, RASEF, LMAN1, UTP6, NXN, TOP1, RANBP2, SLU7, THOC5, THOC3, DHX8, ARF4, RAPGEF1, PRKCE, SIL1, CYB561D2, PLA2G15, CLK1, PTP4A2, PAXBP1, NOS1, THOC2, LEO1, SMAD4, VPS36, LGR6, EIF5B, SNRNP70, MRE11, RIOK2, THBS1, FBXO7, DICER1, SRPRA, RBM28, PTPN23, NEDD8

Column: DGD-64-455-s003.xlsx-K-Unnamed_37
Genes (129): LEO1, RANBP2, CWC22, UTP3, SRPRA, THOC5, MAK16, MLST8, NXN, ALKBH1, UTP20, DDX24, PTPRN, SUPT6H, DHX37, EIF4B, FRG1, PTPRF, PTPN23, TAF1, RFC1, TRAF7, SPTY2D1, RIOK1, PSMC2, ORC6, FBXO7, EIF5B, CUL3, ALKBH8, RBM28, SUGP1, TNPO1, NOS1, NGDN, EIF2B2, ACTR5, UTP6, PTCD3, MRE11, AARS1, RRBP1, TGFBR1, ECE1, MPHOSPH10, THOC2, STX18, ABCF1, EIF3A, CWC15, SETD3, RASEF, PXN, DDX18, POLD1, CXXC1, PRPF38A, EPRS1, IK, SRRM1, KLC1, SMOX, TYW1, HOOK3, FRA10AC1, KRI1, USP47, DUS3L, HECW2, POP1, BICD1, MAP3K9, GBF1, RIOK3, MDN1, EIF2B4, GANAB, AATF, MAP2K6, POLD3, STIP1, RAPGEF1, TCERG1, PAXBP1, DDX54, DDX10, DDX23, NOP2, ABCB1, EXOSC9, SLU7, ARHGAP35, FGFR2, UBA5, BMS1, TPP2, CLK1, PSMC3, GPKOW, SMAD4, TOP1, TGS1, HSPA4, MTNR1B, SIL1, VPS36, SIM2, EBNA1BP2, SACS, DDX51, ARL5B, TNRC6A, EIF4G1, ZCCHC9, PRKCSH, ARFGAP1, CHD1, MERTK, SNRNP70, DNAJA3, RPH3AL, PINX1, TCF7L2, UFC1, COPE, U2SURP, CYB561D2, HECTD4, EIF3D

Column: DGD-64-455-s003.xlsx-L2-Unnamed_37
Genes (201): PRPF18, METTL6, TGFB2, FAHD1, PROM1, POLL, EIF2B5, MTOR, ACTL6A, TST, WDR5, STK3, FKBP15, PIGL, SLC2A13, DDX42, CPT1A, RAB8A, CSK, NOP53, PRMT8, EPAS1, AP3D1, ADGRG2, PEX10, ABCC4, B3GAT3, DBI, APLF, DSTYK, FER, KIF15, BTBD10, MVP, RAC1, SNX27, MAPK7, XYLT2, DIS3L2, RAB11B, SLC15A1, WASF3, RAB14, NUDT14, ITGA3, RAB1A, ELL, MALT1, POLR2I, BIRC6, PRKCI, DNM1L, MAP2K4, RBPJ, MSH2, MAPKAPK2, TRMT10A, DCAF13, EPHA4, PTEN, USP40, SLC37A4, DECR2, ROS1, INPP4A, LSG1, CHSY1, RNF14, FNTB, WAS, PCCA, EXT1, FKBP8, PPP1R7, GNAQ, ADAT2, SNAP23, GINS2, DDX19B, ITGB1, TRAF4, ABCB11, ETNPPL, MGAT5, EDC4, ABCA1, CANT1, EIF2B3, MPHOSPH6, ENPEP, ARF1, STX1A, CUL2, FRK, HASPIN, PXDN, PAM, UPF1, IDO1, SMAD1, RFK, DIAPH3, CYP4B1, ABCA3, MUTYH, NSUN2, PTPRA, PNN, PRSS12, ABCB7, ITGA8, EEF2, ST13, LCP1, LARP7, GGPS1, NFXL1, UBE2A, MPDZ, SNF8, OTUD3, DMBT1, AGPS, RHBDD1, TPP2, SLC29A4, AP5B1, MIB1, LLGL1, FGFR2, ANKIB1, MAP3K4, PTPN9, TSG101, INTS3, WWP1, DHDDS, UNC13B, CTDNEP1, PLA2G6, FGFR3, TGM1, GPR157, ADGRL2, TTF2, RAB20, LEMD3, ECE1, RAB29, MGLL, ATE1, VKORC1, ARNT, DOCK1, PPP6C, UAP1, MYLIP, RAB18, STAT5B, ATXN10, UQCC2, MTMR9, PTPRD, NXN, METTL16, FGFR1, COPS5, LRRK1, POR, CDK14, SMG6, GK5, TRIM71, CAB39, LMLN, GSK3B, DAPP1, MTHFS, STX16, PPP1R16A, USP47, ELOC, RAPGEF6, WASHC1, FADD, RECK, SLC12A2, ARMC3, GRB2, PDPK1, SORD, NFKB1, UBE2F, TGFB3, CORO7, GNA13, HTRA2, IDE, HERC1, ELOA, AP5M1

Column: DGD-64-455-s003.xlsx-G-Unnamed_37
Genes (89): SVIL, PPP1R12A, RET, ABAT, TSC2, PXDN, SHQ1, CDC42, CTSL, MAN2B2, QPCT, FBXW7, PTGES2, SLC9A8, UQCC1, PRSS12, MUSK, SIK3, FUNDC1, DPP4, MARK1, GYG1, RGL1, UBC, MPV17, ABCA3, ERCC5, TAT, SCYL1, CEP85, POLRMT, RCE1, TOP1, EIF2S2, SLC17A5, ADAM12, YLPM1, EPHA3, TNKS, SMG5, RASA3, ADGRL3, AFG2A, TOB1, CDC23, TTLL4, TRAF2, PATL1, CSK, ETV1, EDEM1, LMLN, GAB1, ARAP1, SLC4A10, PTK2, TIMM23, ADAM10, CFL1, GLDC, PIGH, NLRP3, KANSL1, PTPRF, XPOT, ATP2A1, RNF11, SIRT6, SBK1, PAM16, MDN1, ABCC1, GCNT3, PRMT3, TRIM71, DMBT1, SNRK, CDK5R1, PPP2R3A, BAIAP3, NNMT, DNAJC4, FBXO21, TAF4, EIF4EBP2, DHRS12, TIMM44, XPO1, RHOA

Column: DGD-64-455-s003.xlsx-overlap_co_expression_genelist-Unnamed_11
Genes (309): STIP1, AGXT, NFKB1, CELF1, FADD, GNAQ, SLC15A1, EEF2, TAF4, MTOR, HECW2, HMGB1, NNMT, ALKBH1, HTRA2, RANBP2, GAB1, AP3D1, PPP1R12A, SIK3, EIF4EBP2, UTP20, CEP85, DDX5, RFX4, TIMM44, AATF, MARK1, ABLIM1, SLC4A10, ELOC, CLK1, ADAM12, PPP2R3A, PKN1, NFIA, QPCT, FNTB, RNF11, LRRK1, TRAF7, STAT5B, PROM1, ABCA1, PIGH, CAB39, RIOK3, EDC4, BIRC6, TTLL4, SMG6, TAT, PTPRD, TRAF2, ATE1, ALS2, CYP4B1, EPHA3, STX18, TOB1, RAB14, CUL3, METTL6, NOP53, NXN, ITGB1, BMS1, PXDN, ARFGAP1, TRIM71, GGPS1, RASA3, SLC25A32, SLC9A8, PTK2, SLU7, AP5B1, EIF2B5, SRPRA, SIM2, CTDNEP1, TTF2, MVP, FRG1, LLGL1, RHBDD1, ARL5B, RNF14, DHDDS, ENPEP, SCYL1, ARAP1, KLHL20, GYG1, ELL, RASEF, EXT1, MDN1, SNAP23, PAM, PTPN23, PTEN, FUNDC1, OTUD3, DCAF13, DDB2, VTI1B, PRSS12, ADAT2, MPHOSPH6, UBC, IDO1, MALT1, BICD1, WDR5, MAP2K4, CANT1, SLC29A4, CDC23, SBK1, ST13, SNX27, MIB1, MUSK, GBF1, VKORC1, ABCF1, PAXBP1, CYB561D2, POR, ACTR5, UBE2A, WAS, ACTL6A, SNRNP70, GCNT3, SORD, USP47, LCP1, ADGRL2, MGAT5, PCCA, FBXO7, EIF4G1, HASPIN, OXSR1, TCF7L2, CDK5R1, KRIT1, MPV17, RAPGEF1, SLC17A5, GNA13, USP40, FRK, CDK14, RAP1B, MTMR9, ARMC3, LARP7, DIAPH3, SGPL1, PRPF18, DNM1L, RIOK1, CORO7, ATP2A1, ABCB11, STK3, ABCB7, CDC42, APLF, RLBP1, PNN, NOS1, AGPS, RGL1, PPM1D, ANKIB1, KLC1, XYLT2, POLL, LEO1, SNRK, ABCB1, UTP6, GPKOW, STX16, B3GAT3, SUGP1, HERC1, EIF5B, RCE1, LMLN, UQCC1, NFXL1, SMOX, MYLIP, PRMT3, FKBP15, MRE11, RFK, ERCC5, BAIAP3, FGFR2, DNAJC4, RAC1, WASHC1, GLDC, HSPA4, LSG1, ORC6, KANSL1, TGFBR1, SMAD4, FKBP8, MPDZ, PAM16, TST, TBP, ADGRL3, SMG5, ARF1, CUL2, DDX51, CSK, GINS2, SHQ1, MERTK, CFL1, EPRS1, TSC2, HMGCR, FBXW7, AFG2A, THOC5, MAP2K6, SVIL, SLC12A2, FRA10AC1, GPR157, PPP1R7, ITGA3, PTPRN, SIL1, TNKS, UAP1, RET, ADAM10, DHRS12, SETD3, WASF3, HOOK3, OS9, ITPR1, SNF8, ABCA3, MAN2B2, DMBT1, VPS36, RBM28, PPP6C, PRKCSH, MAP3K4, UNC13B, PATL1, RHOA, CHSY1, ABCC4, RRBP1, ETNPPL, PTPRF, FBXO21, MGLL, ABCC1, PTGES2, GRB2, MTNR1B, FAHD1, WWP1, PEX10, PIGL, PRKCI, XPOT, SEMA3B, ITGA8, RAB8A, YLPM1, PXN, RAB20, CTSL, SIRT6, ABCG2, HECTD4, EIF2S2, AARS1, TOP1, EIF3D, DSTYK, SMAD1, EPAS1, POLRMT, PPP1R16A, MAPKAPK2, TIMM23, KMT2E, STX6, ALKBH8, CSNK2B
